Paper: PMC5620296
Source: Rummagene, which extracts columns of genes from supplementary tables. Genes are given as human symbols even where the study used another organism, and not in the table's order.

Column: oncotarget-08-68780.nxml--Gene_Symbol
Caption: Figure 1. There were 1041 up-regulated genes and 966 down-regulated genes (fold change ≥ **2**)  The differentially expressed inflammation-relative genes in heart tissue of minipigs treated with or without myoblast transplantation post-MILOC100525766ADIPOQTLR4LOC100515801IL1BLOC100519703TNFLBPLOC100512070LOC100154770ACSL6PRLGATA3ADRA1BRHOBPPARGC-1IGF1RAMHR2COL3A1LOC100155615CAMK2GSLA-DRB1ACCN2MAPK8E2F7LOC100621324OLR1LOC100523833BDNFF3PLAATGFB2RORAFOXO1SERPINE1RACGAP1IQGAP3APOA2ANK3SYNGAP1HYAL2LOC100738351HIF1AHMGB1FOSCYP2J34DUSP6LTBB4GALT1THBS1HSPA8SYKCD40CHI3L1LOC100514374CPT1AELK4C3ADAACP5IL10LOC100518643ALOX5APCPT1CFGFR2MMECXCL14CCL21CCL2LPAR2S100A9NTRK3
Genes (58): ACP5, ACSL6, ADA, ADIPOQ, ADRA1B, ALOX5AP, AMHR2, ANK3, APOA2, ASIC1, B4GALT1, BDNF, C3, CAMK2G, CCL2, CCL21, CD40, CHI3L1, COL3A1, CPT1A, CPT1C, CXCL14, DUSP6, E2F7, ELK4, F3, FGFR2, FOS, FOXO1, GATA3, HIF1A, HMGB1, HSPA8, HYAL2, IGF1R, IL10, IL1B, IQGAP3, LBP, LPAR2, LTB, MAPK8, MME, NTRK3, OLR1, PLAA, PRL, RACGAP1, RHOB, RORA, S100A9, SERPINE1, SYK, SYNGAP1, TGFB2, THBS1, TLR4, TNF
